Gene lists read by software from the paper's tables and supplementary files (Rummagene). Names were converted to human gene symbols, whatever the organism studied; row order is not kept.

Genes (38): ACKR2, BTLA, CCL3, CCL3L3, CCL4, CCL5, CD160, CD40, CD70, FFAR2, GPR75, HLA-DPA1, HLA-DPB1, IFNE, IFNG, LTA, LTBR, MIF, PGRMC2, PVR, TFRC, TNF, TNFRSF10A, TNFRSF10B, TNFRSF10C, TNFRSF13B, TNFRSF13C, TNFRSF17, TNFRSF1A, TNFRSF1B, TNFRSF8, TNFSF10, TNFSF11, TNFSF12, TNFSF14, TNFSF15, TNFSF4, TNFSF9
Column: 12885_2025_13901_MOESM3_ESM.xlsx-A-Unnamed_4; 12885_2025_13901_MOESM3_ESM.xlsx-B-Unnamed_4

Genes (46): ACKR1, ACKR4, ADGRG5, CCL3, CCL3L3, CCL4, CCL4L2, CCL5, CCR1, CCR4, CCR5, CCR8, CD70, CELSR2, CNR2, DAG1, DPP4, FAS, FASLG, FLT4, GPRC5D, GRN, ICOS, IDE, LTB, LTBR, NOTCH1, PTPRS, RIPK1, SEMA4C, SLC7A1, TNF, TNFRSF10D, TNFRSF11A, TNFRSF12A, TNFRSF14, TNFRSF17, TNFRSF1A, TNFRSF1B, TNFRSF25, TNFRSF4, TNFRSF9, TNFSF10, TNFSF13B, TNFSF8, TNFSF9
Column: 12885_2025_13901_MOESM3_ESM.xlsx-A-Unnamed_5; 12885_2025_13901_MOESM3_ESM.xlsx-B-Unnamed_5

Genes (43): ACKR2, ACKR3, BTLA, CCL3, CCL3L3, CCL4, CCL5, CD160, CD40, CD70, CXCL12, CXCL13, CXCL2, CXCR6, DPP4, FFAR2, GPR75, HLA-DPA1, HLA-DPB1, IFNE, IFNG, LTA, MIF, PGRMC2, PVR, TFRC, TNF, TNFRSF10A, TNFRSF10B, TNFRSF10C, TNFRSF13B, TNFRSF13C, TNFRSF17, TNFRSF1A, TNFRSF1B, TNFRSF8, TNFSF10, TNFSF11, TNFSF12, TNFSF14, TNFSF15, TNFSF4, TNFSF9
Column: 12885_2025_13901_MOESM3_ESM.xlsx-C-Unnamed_4; 12885_2025_13901_MOESM3_ESM.xlsx-D-Unnamed_4

Genes (51): ACKR1, ACKR4, ADGRG5, CCL3, CCL3L3, CCL4, CCL4L2, CCL5, CCR1, CCR4, CCR5, CCR8, CD70, CELSR2, CNR2, CXCL12, CXCL16, CXCR2, CXCR3, CXCR4, CXCR5, DAG1, DPP4, FAS, FASLG, FLT4, GPRC5D, GRN, ICOS, IDE, LTBR, NOTCH1, PTPRS, RIPK1, SEMA4C, SLC7A1, TNF, TNFRSF10D, TNFRSF11A, TNFRSF12A, TNFRSF14, TNFRSF17, TNFRSF1A, TNFRSF1B, TNFRSF25, TNFRSF4, TNFRSF9, TNFSF10, TNFSF13B, TNFSF8, TNFSF9
Column: 12885_2025_13901_MOESM3_ESM.xlsx-C-Unnamed_5; 12885_2025_13901_MOESM3_ESM.xlsx-D-CD8_inter_pvalues

Genes (5): CD28, CTLA4, ICOSLG, IFNG, TNF
Column: 12885_2025_13901_MOESM3_ESM.xlsx-E-Unnamed_4; 12885_2025_13901_MOESM3_ESM.xlsx-F-Unnamed_4

Genes (64): ACTR2, AMD1, ANXA5, APOBEC3G, ARHGAP9, CCL5, CD2, CD3D, CD3E, CD3G, CD48, CD52, CD53, CD74, CD8A, CD96, CLEC2D, CST7, CTLA4, CYTIP, EEF1A1, EEF1D, EVI2B, FNBP1, GAPDH, GSPT1, GZMH, HCLS1, HLA-DPA1, HLA-DPB1, HSPA8, HSPD1, HSPH1, ICOS, IFNG, IKZF3, IL2RG, ITGB1, ITK, ITM2A, IVNS1ABP, JUND, KLF6, LAPTM5, LCK, LDHA, MTDH, NKG7, PTPN22, PTPRC, RGS1, RHOH, SERINC1, SLA, SLC2A3, SLC7A5, TAF1D, TIGIT, TNFAIP3, TNFRSF1B, TPM3, TSC22D3, YWHAQ, ZFP36L2
Column: 12885_2025_13901_MOESM4_ESM.csv--id

Genes (8): AMD1, CCL5, CD96, CLEC2D, FNBP1, ITM2A, SLC7A5, TPM3
Column: 12885_2025_13901_MOESM11_ESM.pdf-0-Sorafenib

Paper: PMC11916872
